Paper: PMC5620160
Source: Rummagene, which extracts columns of genes from supplementary tables. Genes are given as human symbols even where the study used another organism, and not in the table's order.

Column: oncotarget-08-67117.nxml--Symbol
Caption: to first progression (FP) (HR=2.77; p=1.4e-14), as well as for overall survival (OS) (HR=2.01; p=**6**)  Compact gastric CA mito-signature for predicting clinical outcomeNDUFS5VDAC3ATP5OIMMTMRPL28COX5BMRPL52PRKDC
Genes (8): ATP5PO, COX5B, IMMT, MRPL28, MRPL52, NDUFS5, PRKDC, VDAC3
